Paper: PMC12271163
Source: Rummagene, which extracts columns of genes from supplementary tables. Genes are given as human symbols even where the study used another organism, and not in the table's order.

Column: fnmol-18-1626640.nxml-Table_1-TRP_channel_type
Genes (11): TRPM4 TRPV5 TRPV1 TRPM2 TRPC3 TRPA1 TRPC6 TRPM1 TRPV3 TRPV4 TRPV6
